Paper: PMC8965284
Source: Rummagene, which extracts columns of genes from supplementary tables. Genes are given as human symbols even where the study used another organism, and not in the table's order.

Column: DataSheet1.docx-1-Gene
Caption: Click here for additional data file
Genes (20): AKT1 CREBBP EGFR EP300 ESR1 HRAS HSP90AA1 IL2 JAK2 JUN MAPK1 MAPK14 MAPK3 MAPK8 PIK3CA PIK3R1 PTPN11 SRC STAT3 VEGFA
